Source: Rummagene, which extracts columns of genes from supplementary tables. Genes are given as human symbols even where the study used another organism, and not in the table's order.

Genes (49): SST UGT1A8 FCER1G KMT2A ZKSCAN3 HAVCR1 PRKAG2 HTRA3 NRAS GAST EGF PLN MCC ADRB2 CYP19A1 TOP2A LPA RNASE4 TERT SFN NF2 CSNK1E IL18RAP CDX2 CSF3R TP53 YTHDF1 CXCL11 YTHDF2 PON1 MYCN MAP2K2 GRHL2 CTNNB1 BIRC3 BRD4 ADH4 CDKN2A APOL1 MINK1 OLFM1 LCAT PTGER4 FEZ1 CDK5R1 IL2RG MYC GAL RBP2
Column: main.nxml-Table_1-ENSEMBL; main.nxml-Table_1-SYMBOL

Paper: PMC12686641
